Paper: PMC9596159
Gene lists read by software from the paper's tables and supplementary files (Rummagene). Names were converted to human gene symbols, whatever the organism studied; row order is not kept.

Column: elife-78565.nxml--Immune_mediator
Caption: For completeness, the **Author response table 1**AssayIL-12p70IL-10IFNγIL-17AIL-7TNFIL-2CCL4IL-6CCL3CCL5CCL20IL-1bCXCL10CXCL9CXCL8IL-1aIL-1RAIL-18
Genes (6): CXCL8, CCL20, CXCL10, IL6, CCL4, CCL5

Column: elife-78565.nxml--Unnamed_0; elife-78565-supp1.xlsx-Univariate-Assay; elife-78565-supp1.xlsx-Univariate-subset-Assay; elife-78565-supp1.xlsx-Univariate-fully-paired-Assay; elife-78565-supp1.xlsx-Multivariate-Assay
Caption: For completeness, the **Author response table 1**AssayIL-12p70IL-10IFNγIL-17AIL-7TNFIL-2CCL4IL-6CCL3CCL5CCL20IL-1bCXCL10CXCL9CXCL8IL-1aIL-1RAIL-18
Genes (14): CXCL10, CCL3, CXCL8, CXCL9, CCL4, TNF, CCL5, CCL20, IL17A, IL7, IL10, IL2, IL6, IL18

Column: elife-78565-supp1.xlsx-Univariate_pg_per_mg_protein-Assay
Caption: GitHub at https://github.com/seaaan/ThikaPrePostSexManuscript/ (copy archived at swh:1:rev:ef3bd4bee186be79944ebd821fd5e1bb2e89a26b; Hughes, 2022). All results are available in **Supplementary file 1**  Results of analyses.The results of the main analyses reported in the paper, including complete effect sizes, measures of variance, and p-values
Genes (13): CCL20, IL6, CCL4, CXCL9, IL18, CXCL10, TNF, IL7, IL17A, IL2, CCL5, CCL3, CXCL8

Column: elife-78565-supp1.xlsx-Meta-analysis-Assay
Genes (7): CCL20, TNF, IL6, CCL4, CXCL10, CCL5, CXCL8
